Source: Rummagene, which extracts columns of genes from supplementary tables. Genes are given as human symbols even where the study used another organism, and not in the table's order.

Genes (378): ABL1, ACVR1, ADCY3, AIM2, AKT1, ALPL, ANXA2, ANXA3, ARG1, ARG2, ARRB2, ATF4, ATG12, ATG5, ATM, AZI2, BACH2, BATF, BCL6, BIRC5, BMX, BNIP2, BRCA1, C1QA, C1QB, CAMK2B, CAMK2G, CAP1, CAPN1, CASP1, CASP3, CASP7, CASP8, CCDC47, CCL5, CCN2, CCNL1, CCR1, CCR2, CCR3, CCR9, CD14, CD164, CD4, CD74, CD8A, CD8B, CDC42, CEACAM1, CEBPD, CHEK2, CHMP5, CHUK, CISH, CKLF, CLC, CNOT8, CREB5, CREBBP, CRKL, CSF2RB, CSNK1E, CSNK2A1, CTBP2, CTSG, CUX1, CXCL10, CXCL14, CXCR2, CYLD, DAPK1, DDB1, DGKQ, DHX30, DHX58, DNAJC3, DNMT1, DPP4, DTX2, DUSP3, DUSP6, E2F4, EIF2AK2, EIF3B, EIF3F, ELF1, EP300, ERBB2, ESRRA, ETS1, EXOC2, EXOC4, FADD, FCER1A, FCGR1A, FES, FLNA, FLNB, FLOT1, FOS, FOXO1, FOXO3, FOXO4, GATA1, GATA2, GATA3, GGT1, GGT7, GK, GLA, GNA13, GNA14, GNAI3, GSR, H2AC20, HCK, HDAC1, HDAC3, HERC5, HIF1A, HLA-DMA, HLA-DMB, HLA-DOA, HLA-DOB, HLA-DPA1, HLA-DPB1, HLA-DQA1, HLA-DQB1, HLA-DRB3, HLA-DRB4, HP, HSPD1, ID3, IFI35, IFIH1, IFIT1, IFIT3, IFNAR1, IFNAR2, IFNGR1, IFNGR2, IKBKE, IL10RB, IL13RA1, IL15, IL18R1, IL21R, IL27RA, IL2RA, IL2RB, IL2RG, IL3RA, IL4R, IL5RA, IL6ST, IRF1, IRF2, IRF3, IRF7, IRF8, IRF9, ISG15, JAK1, JAK2, JUN, KAT6A, KLF12, KLF2, KPNA1, KPNA6, LAP3, LDHA, LEF1, LFNG, LILRB2, LIMK2, LMNB1, LMO2, LYN, MAFB, MAFG, MAP3K14, MAPK1, MAPK14, MAPK3, MAPK6, MAPK9, MAVS, MAX, MAZ, MDK, MED14, MFNG, MMP9, MPP1, MTOR, MX1, MYC, MYD88, NCK1, NCR3, NDEL1, NEK6, NFE2, NFE2L1, NFE2L2, NFIL3, NIN, NMI, NONO, NOTCH1, NR3C1, NUP153, NUP214, OAS3, OPTN, OSM, P4HA1, PCBP1, PCBP2, PCM1, PEBP1, PGD, PHGDH, PIAS1, PIAS2, PIAS3, PIAS4, PIM2, PKM, PLA2G4B, PLCG1, PLSCR1, POU2F1, PPARD, PPARG, PPP1CB, PPP2CA, PPP2CB, PPP2R1A, PPP2R1B, PPP2R2A, PPP2R2B, PPP2R2D, PRKCA, PRKCB, PRKCD, PRKCQ, PRMT1, PRPF3, PTK2, PTPN11, PTPN2, PYCARD, PYCR1, PYCR2, RAC1, RACK1, RASA1, RB1CC1, RELA, RFX1, RGL1, RIGI, RIOK3, RPL12, RPL13A, RPL14, RPL18, RPL19, RPL21, RPL22, RPL23, RPL23A, RPL24, RPL27A, RPL3, RPL30, RPL31, RPL35, RPL38, RPL4, RPL5, RPL6, RPL7, RPL7A, RPL8, RPLP0, RPS11, RPS14, RPS15A, RPS16, RPS17, RPS20, RPS21, RPS23, RPS24, RPS25, RPS26, RPS27, RPS29, RPS3, RPS3A, RPS6KA3, RPS9, RSAD2, RUFY1, RXRA, RXRB, SEC14L1, SELP, SENP2, SERPINB1, SERPINB8, SERPING1, SF1, SGK1, SGSM2, SIAH2, SLK, SLPI, SMAD4, SMAD7, SOAT1, SOCS1, SOCS2, SOCS3, SOCS4, SP1, SPI1, SRC, SRF, SRP54, SSRP1, ST3GAL3, STAT1, STAT2, STAT3, STAT5A, STAT5B, SUMO4, SURF2, SYK, TAB1, TBK1, TCF3, TCF7, TLR1, TLR2, TOP2A, TP53, TRAF1, TRAF6, TRIM28, TRIM38, TTF1, TUBA3D, TUBB1, UBE2L6, UBE2N, UBTF, UPP1, USF1, USF2, USP14, USP4, USP7, UTP14A, VDR, WIPF1, XAF1, XCR1, YBX1, YES1, YY1, ZBP1, ZBTB16, ZNF653
Column: mmc1.xlsx-Data_file_S6-Viral_Response_Core

Genes (810): ABCF2, ABI2, ACAT1, ACLY, ACOT8, ACSL1, ACTB, ACTN1, ACTN4, ADAMTSL4, ADM, ADRB2, AGL, AGO2, AHNAK, AIF1, AIM2, ALDOA, ANKRD22, ANKS1A, ANXA2, ANXA3, ANXA5, APBA3, APOBR, APOOL, APPL1, ARF3, ARG1, ARHGEF1, ARID5B, ARL4C, ARL6IP5, ARL6IP6, ARMC8, ARMCX6, ARNT, ARPC1A, ARPC1B, ASXL1, ATG12, ATG9A, ATIC, ATP13A1, ATP5F1A, ATP5F1B, ATXN2, ATXN2L, AZI2, B2M, B3GAT3, BAMBI, BATF, BAX, BBX, BCL6, BCLAF1, BDNF, BET1, BIRC2, BIRC3, BLVRA, BRCA1, BRD2, BRSK1, BTBD1, C1QA, C1QB, C1QC, C2, C4BPA, CAB39, CACNA1E, CACNG6, CALD1, CAND1, CAP1, CASK, CASP1, CASP4, CASP5, CASP7, CASP9, CBLB, CBX3, CBX4, CCDC85B, CCL3, CCL4L1, CCL4L2, CCL5, CCND2, CCND3, CCNL1, CCR1, CCR3, CCT2, CCT3, CCT6A, CD151, CD163, CD247, CD40, CD5, CD59, CD86, CD9, CDA, CDC42, CDC42EP4, CDC45, CDCA5, CDK6, CDKN1A, CDKN1B, CDKN2AIP, CEACAM1, CEBPD, CEBPE, CEP164, CEP44, CFL1, CHD1, CHD4, CHMP2A, CHMP2B, CHMP5, CHUK, CIITA, CKS1B, CLC, CLDN4, CLDN5, CLIC1, CLK1, COX7B, COX8A, CPA3, CPT2, CR1, CRACR2B, CRK, CRKL, CRY2, CS, CSE1L, CSNK1A1, CSNK1E, CSNK2A1, CTDSPL2, CTLA4, CTSB, CTSG, CTSL, CTSS, CUL5, CXCL10, CXCL5, CXCR5, CYC1, DAXX, DDA1, DDB2, DDR1, DDX17, DDX3X, DDX42, DDX47, DEFA1, DHRS1, DHX58, DHX9, DICER1, DIP2B, DLD, DMD, DMXL2, DNAJA2, DNAJB1, DPYD, DTX2, DYRK1A, E2F3, EEF1G, EEF2, EFEMP2, EHBP1, EHD4, EIF2AK2, EIF2S1, EIF2S3, EIF3E, EIF4G1, ELF1, ELL, ELOVL6, ELP2, EMG1, ENO1, ENOX2, ENTR1, EPHA1, EPHB2, EPSTI1, ERF, ETNK1, EXOC3, EXTL3, EZR, FAM20B, FARS2, FAS, FASLG, FASN, FAU, FBN2, FBRS, FBXO11, FBXO8, FBXW11, FCER1A, FCER1G, FCGR1A, FCGR3A, FCGRT, FDPS, FEM1A, FGFBP2, FGR, FIBP, FLNA, FLOT1, FOXO1, FOXO3, FTH1, FTSJ1, FUBP3, G3BP1, GABPB2, GADD45B, GALK2, GALM, GANAB, GATA2, GBP1, GCLC, GCLM, GCNT1, GDI2, GFI1, GFUS, GIT2, GK, GLA, GLRX3, GLS, GNAI2, GNAI3, GNG10, GNG5, GNL2, GOT1, GPI, GPR162, GPR183, GRAP, GRB10, GRIPAP1, GRK5, GSK3A, GSPT1, GSR, GSS, GSTP1, GTF2I, GTF3A, GTPBP3, H1-0, H1-2, H2AC20, H2AJ, H2BC21, H6PD, HADHA, HADHB, HARS1, HBM, HCK, HDAC9, HERC5, HHEX, HIF1A, HLA-C, HLA-DQB1, HLA-E, HMBOX1, HMGB2, HMMR, HMOX1, HNRNPA2B1, HNRNPH2, HNRNPK, HNRNPL, HNRNPR, HNRNPU, HOXB2, HOXB6, HP, HPCAL1, HSD11B1L, HSD17B4, HSP90AA1, HSPA1A, HSPA8, HSPB1, HSPD1, HSPE1, ICAM1, ICAM3, IDE, IFI27, IFI44, IFIH1, IFIT1, IFIT2, IFIT3, IFIT5, IFNG, IKBKB, IKBKE, IL10RB, IL12RB1, IL1B, IL23A, IL2RA, IL2RB, IL6ST, ILF3, ING4, INTS11, INTS3, INTS9, IQGAP1, IRAK3, IRF1, IRF2, IRF7, IRF8, IRS2, ISG15, ISG20L2, ITGA4, ITGA5, ITM2C, ITPKC, ITSN1, JADE2, JAK1, JAK2, JMJD6, JUN, KCNJ15, KCNJ16, KDM4A, KIDINS220, KIF5B, KLF12, KLHDC8B, KLHL3, KLRB1, KSR2, KTN1, KYNU, LAP3, LASP1, LAT, LCK, LCN2, LDHA, LEF1, LETM1, LGMN, LHFPL2, LMAN2, LMNA, LMO2, LRFN4, LRRC41, LRRN1, LSP1, LY96, LYN, LZIC, MAP2K3, MAP2K4, MAP2K6, MAP2K7, MAP3K5, MAP3K7, MAP3K8, MAP4, MAPK11, MAPK13, MAPK14, MAPKAPK5, MAT2A, MAVS, MBP, MCM3, MCM5, MDC1, MED13, MED15, MEIS1, METAP2, MGST1, MINDY1, MMP25, MMP9, MORF4L2, MRPL34, MRPL50, MRPL54, MS4A1, MSN, MTF1, MTOR, MVP, MX1, MYBPC3, MYC, MYD88, MYNN, MYOF, NASP, NCAPG, NCOA3, NCOA7, NFE2L2, NFIL3, NFIX, NFKBIA, NFKBIB, NFKBIZ, NMNAT1, NOC4L, NOD2, NOTCH1, NRAS, NRG1, NRGN, NSD3, NUB1, NUCB1, NUP43, NUSAP1, OAS1, OAS3, OASL, OAT, ODF2, OGDH, OLFM4, OSM, PABPN1, PAFAH1B1, PARN, PARP10, PARP4, PBX2, PCBP2, PCED1B, PCF11, PCYT2, PDE4D, PDE6D, PDK2, PDLIM7, PEMT, PFN1, PGD, PGK1, PHB2, PHGDH, PI4KB, PIGC, PIGF, PIGV, PIK3CD, PIK3CG, PIM1, PKD1, PKM, PLA2G4B, PLAC8, PLCG1, PLEC, PLOD1, PLOD3, PLP2, PLSCR1, PLSCR4, PLXDC2, PML, POGZ, POLE2, POLR2L, POMC, PPARD, PPARG, PPBP, PPIA, PPP1CA, PPP1CC, PPP1R10, PPP1R7, PPP1R9B, PPP2R2B, PPP2R5A, PPP3CB, PRAF2, PRC1, PRDX1, PREPL, PRKACB, PRKCA, PRKCB, PRKCD, PRKRA, PRKRIP1, PRMT5, PROK2, PRPF19, PRPF3, PRPF38B, PRTN3, PSMA5, PSMB9, PSMC3, PTBP1, PTGES3, PTGS2, PTK2, PTK2B, PTP4A1, PTPN1, PTPN11, PTPN12, PTPRC, PTTG1IP, PUS3, PYCARD, PYGB, PYM1, RAB10, RAB24, RAB2A, RAB8B, RAC1, RAC2, RACK1, RAD21, RAD51AP1, RALB, RAMAC, RAN, RB1, RBBP4, RBM4B, RDH11, RELA, RERE, RETN, RGL1, RGS18, RHOG, RIGI, RLF, RMI1, RNASEL, RNF125, RNF135, RNF5, RNMT, RPA2, RPL10A, RPL11, RPL13, RPL13A, RPL15, RPL18A, RPL22, RPL24, RPL27, RPL27A, RPL28, RPL3, RPL36, RPL4, RPL5, RPL8, RPS12, RPS13, RPS18, RPS19, RPS2, RPS23, RPS25, RPS27, RPS4X, RPS5, RPS6, RPSA, RRBP1, RSAD2, RTN1, RUFY3, S100A10, S100A11, S100A4, SCAMP3, SCARB1, SCARB2, SCNM1, SCO2, SDC1, SDHC, SEMA4B, SENP2, SERBP1, SERPING1, SET, SF1, SF3A2, SF3B4, SGK1, SH2B1, SH2B3, SH3BGRL, SHC1, SHC2, SHISA5, SIGLEC7, SIN3A, SIRPA, SKP2, SLA, SLAMF1, SLC27A1, SLC30A3, SLC35A5, SLC38A5, SLC9A1, SLK, SNX17, SNX5, SOCS1, SOCS3, SON, SOX4, SPEN, SPI1, SPTLC2, SRC, SREK1, SRPK1, SRSF2, SRSF4, SSBP4, STAM, STAM2, STAT1, STAT2, STAT3, STAT5A, STAT5B, STAT6, STAU2, STING1, STX12, STX16, STX6, SYK, SYMPK, SYNE1, TAB2, TAF2, TAGLN, TAP1, TARBP2, TARS1, TBK1, TBPL1, TCEA2, TCEAL1, TCERG1, TCF3, TCIRG1, TCP1, TDG, TFDP1, THAP12, TICAM2, TIMP1, TIRAP, TJAP1, TKT, TLK2, TLR2, TLR5, TLR8, TMED5, TMEM158, TMOD3, TMT1B, TNFAIP6, TNFRSF1A, TNFRSF1B, TNFRSF8, TNFSF13B, TNIP2, TNPO3, TOLLIP, TOP2A, TP53, TPX2, TRADD, TRAF1, TRAF6, TRIM21, TRIM25, TRIM8, TROAP, TSC22D2, TTC1, TTF1, TUBB1, TXLNA, TXN2, TXNDC12, TXNRD1, TYK2, TYMS, UBA7, UBALD2, UBAP2L, UBASH3B, UBC, UBE2B, UBE2I, UBE2L6, UBE2N, UBL3, UBR4, UCK1, UCK2, UCKL1, UFC1, UHMK1, UHRF1, UPP1, UQCRFS1, UQCRH, USF1, VASP, VAV1, VAV2, VCP, VDR, VEGFA, VEGFB, VEZF1, VIM, VPS35, VPS41, VPS4A, VPS4B, WARS1, WBP1, WDR1, WDR33, WRNIP1, WWOX, XAF1, XRCC5, XRCC6, XRN1, XRN2, YES1, YTHDC1, YWHAH, ZAP70, ZBP1, ZC3H15, ZER1, ZFP36, ZMPSTE24, ZNF142, ZNF189, ZNF225, ZNF235, ZNF281, ZNF385A, ZNF408, ZNF446, ZNF467, ZNF571, ZNF91, ZNFX1, ZRANB2
Column: mmc1.xlsx-Data_file_S6-Unnamed_1

Genes (754): ABI2, ABL1, ACP1, ACTB, ACTG1, ACTR3, ACVR1, ADAM10, ADAM17, ADAM9, ADCY3, ADCY4, ADD1, ADM, ADORA1, ADPGK, AGPAT1, AGPAT2, AHR, AKR1C3, AKT1, AKT1S1, ALDOA, ALPL, AMDHD2, AMY1A, AMY1B, AMY1C, AMY2B, ANK1, ANXA1, ANXA3, APH1B, APP, APPL2, ARG1, ARHGDIA, ARHGDIB, ARHGDIG, ARHGEF12, ARL15, ARNT, ARRB1, ARRB2, ATF1, ATF2, ATF3, ATF4, ATF6, ATP6V1C1, ATP6V1D, AUP1, AXIN2, AZI2, BACH2, BAG6, BAIAP2, BATF, BCKDHB, BCKDK, BCL10, BCL2L11, BCL3, BCL6, BIN1, BIRC2, BIRC5, BLM, BMAL1, BMX, BNIP2, BNIP3L, BRCA1, BUB1B, C1QA, CALD1, CAMK1, CAMP, CANT1, CAPN1, CAPN3, CAPNS1, CASK, CASP1, CASP3, CASP4, CASP5, CBFA2T3, CBL, CBLB, CCL23, CCL3, CCL3L3, CCL4L1, CCL4L2, CCL5, CCNA1, CCNB2, CCR1, CCR3, CD14, CD163, CD2, CD244, CD247, CD27, CD28, CD2AP, CD33, CD36, CD3D, CD3E, CD3G, CD4, CD44, CD48, CD5, CD55, CD59, CD6, CD82, CD8A, CDA, CDC25C, CDC34, CDC42, CDC42SE1, CDK10, CDK2, CDK4, CDK5, CDK9, CDKN1B, CDR2, CEACAM1, CEBPA, CEBPB, CEBPD, CEBPE, CEBPG, CES2, CHD3, CHUK, CIITA, CISH, CKLF, CLEC3B, COL17A1, COMMD1, COPS3, COPS5, CR1, CREB1, CREBBP, CRHR1, CRK, CSF2RA, CSF2RB, CSF3R, CSNK1A1, CSNK1D, CSNK1E, CSNK2A1, CSNK2A2, CSNK2A3, CSNK2B, CTBP2, CTNNB1, CTSB, CTSD, CTSG, CTSS, CUL2, CUX1, CXCL1, CXCL10, CXCL16, CXCL5, CXCL8, CXXC5, CYP1B1, DCTN1, DCTN2, DDIT3, DEF6, DIAPH1, DIS3L2, DLD, DNMT1, DPP4, DPYD, DTX2, DUSP22, DYSF, E2F2, E2F3, E2F4, EAF2, EBP, EEF1A1, EEF1G, EFNA4, EGLN1, EGLN2, EIF2AK2, EIF4E2, ELF1, ELF4, ELK1, ENTPD1, ENTPD4, ENTPD5, EOMES, EP300, EPOR, EPS15, ERF, ESRRA, ETS1, ETS2, ETV7, EWSR1, F12, F5, FARP2, FBXO30, FCER1A, FCER1G, FCGR1A, FERMT3, FES, FFAR2, FGD3, FGR, FHL1, FHL2, FHOD1, FLI1, FLOT1, FOS, FOSL2, FOXC1, FOXJ2, FOXO1, FOXO4, FPR1, FRAT1, FRAT2, FTL, FUT4, FUT7, FZD1, FZD2, FZD3, FZD5, FZD7, G6PC3, GAA, GABBR1, GABPA, GADD45A, GADD45B, GADD45G, GALM, GAPDH, GATA1, GATA2, GATA3, GBP2, GCM1, GFI1, GK, GLA, GLRX, GNB2, GNG5, GNPDA2, GP6, GPAT4, GPI, GRAP, GRB10, GRB2, GRK5, GRK6, GSK3A, GSK3B, GUCY1A1, GYG1, GZMA, H1-1, H2AC20, H2BC21, H6PD, HBA2, HBB, HBP1, HCK, HCST, HDAC3, HDAC4, HDDC3, HELZ2, HIF1A, HIF1AN, HIPK2, HIPK3, HK1, HK2, HK3, HLA-A, HLA-C, HLA-DMA, HLA-DMB, HLA-DOA, HLA-DOB, HLA-DPA1, HLA-DPB1, HLA-DQA1, HLA-DQB1, HLA-DRA, HLA-DRB3, HLA-DRB4, HLA-DRB5, HLA-F, HMGA1, HMGB1, HMGB2, HMMR, HNRNPA0, HNRNPD, HNRNPK, HOXD3, HP, HPSE, HSD17B12, HSD17B7, HSP90AA1, HSPA8, HTR1E, HYAL2, ICAM1, ICAM2, ICAM4, ID2, ID3, IDO1, IER3, IFI35, IFNAR1, IFNAR2, IFNG, IFNGR2, IKBKB, IL10, IL10RB, IL12RB1, IL15, IL18, IL18R1, IL18RAP, IL1B, IL1R2, IL1RAP, IL21R, IL23A, IL2RA, IL2RB, IL2RG, IL6R, IL6ST, IL7R, ILK, IRAK1, IRAK3, IRAK4, IRF1, IRF9, IRS2, ISG15, ITGA2B, ITGAM, ITGB2, ITGB3, ITK, JAK1, JAK2, JUN, JUNB, JUND, KARS1, KAT6A, KHK, KHSRP, KIR2DS5, KLF12, KLF2, KLRB1, KPNA1, KPNA2, KPNB1, LAMTOR3, LAMTOR5, LAP3, LAT, LCK, LDHA, LDHC, LEF1, LEP, LEPR, LILRB2, LIMK2, LMNB1, LPAR1, LY96, LYN, LYST, MACF1, MAF, MAFG, MAML3, MAN2A2, MAP2K1, MAP2K2, MAP3K1, MAP3K2, MAP3K3, MAP3K7, MAP4K1, MAPK1, MAPK11, MAPK13, MAPK14, MAPK3, MAPK6, MAPK7, MAPK9, MAX, MAZ, MBOAT2, MDM2, ME2, MED1, MED24, MGAM, MGLL, MICAL1, MITF, MMP9, MPL, MPST, MRPL44, MRPS31, MTA1, MTOR, MVP, MYB, MYC, MYD88, NAA10, NAIP, NAT1, NCALD, NCF2, NCK1, NCOA1, NCOA3, NCOA4, NCOA6, NDFIP2, NDN, NDUFA13, NDUFS4, NEDD4, NELL2, NFATC1, NFE2, NFE2L1, NFE2L2, NFIC, NFIL3, NFKB1, NFKB2, NFKBIA, NFKBIZ, NFYA, NKIRAS1, NKIRAS2, NLRC4, NME1, NME4, NME6, NONO, NOTCH1, NPR1, NR1H2, NR3C1, NRIP1, NT5C, NT5C2, NT5C3B, NT5M, OAT, OLAH, OLIG1, OPRL1, OS9, OSM, OXTR, P2RY12, P2RY2, PAG1, PARN, PBX1, PDE6D, PDHA1, PEBP1, PEX14, PF4V1, PFDN1, PFKFB2, PGD, PGK1, PGLS, PGM2, PGM2L1, PI4K2B, PIAS1, PIAS2, PIAS3, PIAS4, PIK3AP1, PIK3CA, PIK3CB, PIK3CG, PIK3R1, PIM1, PITX2, PKM, PLCG1, PLSCR1, PML, POMP, POU2F1, POU2F2, POU6F1, PPARD, PPARG, PPBP, PPIA, PPP2R2B, PRF1, PRKAA1, PRKACB, PRKAG1, PRKCA, PRKCB, PRKCD, PRPF3, PRTN3, PSENEN, PSMC3, PSME1, PSTPIP1, PTAFR, PTK2B, PTPN1, PTPN11, PTPN2, PTPN22, PTPN4, PTPN6, PTPRE, PTPRJ, PUF60, RAB10, RABAC1, RAC1, RACGAP1, RAF1, RALBP1, RAP1GAP, RARA, RASA1, RASSF5, RB1, RBPJ, RBX1, RECK, REL, RELA, RELB, REPIN1, RFC1, RFX1, RFX5, RGS14, RGS19, RGS3, RHOA, RIGI, RNF11, RPE, RPIA, RPL10A, RPL12, RPL13, RPL13A, RPL14, RPL15, RPL22, RPL23A, RPL4, RPL5, RPL7A, RPS2, RPS5, RPS6KA1, RPS6KA3, RUNX1, RUNX2, RUNX3, RUVBL1, RWDD3, RXRA, RXRG, RYBP, S100A9, S100P, SATB1, SCYL1, SCYL3, SDC1, SELL, SELPLG, SERPINB1, SERPINB6, SH3GLB1, SH3KBP1, SIRT6, SKAP1, SLA, SLA2, SLAMF1, SLK, SLPI, SMAD3, SMAD4, SMAD7, SMAP2, SMARCA4, SMARCB1, SMARCD3, SMS, SNIP1, SOCS1, SOCS3, SOCS4, SORT1, SP1, SP2, SP3, SPI1, SRA1, SRC, SREBF1, SREBF2, SRF, SRGAP3, SRI, SRPK1, SSRP1, SSTR2, STAG1, STAT1, STAT2, STAT3, STAT4, STAT5A, STAT5B, STAT6, SUCNR1, SUMO3, SUMO4, SYK, TBK1, TBP, TCF3, TCF4, TCF7, TCFL5, TDP2, TEC, TFCP2, TFDP1, TFG, TFPI, TIA1, TIAL1, TICAM2, TIMP1, TIRAP, TK2, TLE1, TLR2, TLR4, TLR5, TNF, TNFRSF10A, TNNI2, TOP2A, TP53, TPX2, TRPM2, TRRAP, TSC1, TSLP, TST, TTF1, TUBB1, TXN, TYK2, UBB, UBE2I, UBE2J1, UBE2L3, UCK1, UCK2, UCKL1, UGP2, UHMK1, UNC119, UPP1, UROD, USF1, USF2, UTP14A, VAV1, VDR, VIM, WASF2, WBP1, WWP1, YBX1, YWHAG, YWHAH, YY1, ZAP70, ZBTB16, ZBTB18, ZMYND11, ZNF225, ZNF32
Column: mmc1.xlsx-Data_file_S7-Bacterial_Response_Core

Genes (891): AARS2, ABHD14A, ABHD14B, ABLIM1, ACSL1, ACSL5, ACTA2, ACTN1, ACTN4, ACVR2A, ADA, ADAMTSL4, ADAP1, ADRB2, AGK, AGO1, AHNAK, AKT1, ALDH18A1, ALDH1A1, AMMECR1L, ANKH, ANKRD22, ANKRD36, ANKRD46, ANXA1, ANXA3, ANXA6, AP1S2, APBA3, APEX1, APOBR, APP, APRT, AQP9, ARG1, ARHGEF3, ARK2C, ARL4C, ASCC2, ATF7IP, ATG12, ATP6V0E2, AXIN2, AZI2, BAG3, BATF, BAZ1A, BCKDK, BCL11A, BCL2, BCL2A1, BCL2L11, BCL9L, BIN1, BMI1, BMX, BPI, BRCA1, BTN3A2, BZW2, C1QC, CA4, CACNA1E, CACNA2D3, CACNG6, CACYBP, CALCOCO2, CAMP, CAP1, CAPN1, CAPS, CARD11, CARM1, CASK, CASP8, CAST, CBL, CBLB, CBX7, CCDC50, CCDC92, CCL3L1, CCL5, CCNB2, CCR1, CCR3, CCR6, CCR7, CCSER2, CD14, CD160, CD163, CD177, CD2, CD22, CD247, CD27, CD28, CD2BP2, CD3E, CD3G, CD4, CD40LG, CD44, CD47, CD48, CD5, CD55, CD58, CD6, CD7, CD74, CD79A, CD79B, CD82, CD8A, CD8B, CD96, CDA, CDAN1, CDC42, CDC42EP1, CDC42EP3, CDKN1C, CEACAM1, CEBPA, CEBPB, CEBPD, CEBPE, CETP, CHD3, CHMP7, CHST12, CKAP4, CKLF, CLC, CLEC7A, CLYBL, CMPK1, CMTM6, CNOT7, COL17A1, COLQ, COMT, COX20, CPD, CR1, CR2, CREB5, CRIP2, CRKL, CS, CSF3R, CSK, CSNK1E, CSNK2A1, CSNK2B, CTBP1, CTBP2, CTLA4, CTSD, CTSG, CUTA, CX3CR1, CXCL5, CXCR3, CXCR5, CXXC5, CYBB, CYFIP2, CYP1B1, CYP4V2, DAB2, DAZAP2, DBP, DCUN1D4, DDX31, DEFA1, DEFA3, DERA, DGKA, DHRS1, DLD, DNM2, DNMT1, DOCK10, DOCK2, DOK2, DPP4, DPYSL2, DSC2, DYNC1H1, ECH1, ECI2, ECT2, EEF1G, EEF2, EEIG1, EEPD1, EFEMP2, EIF3B, EIF3F, EIF4A2, ELOB, ELOC, EML4, ENOPH1, ENOSF1, EOMES, EPHA1, ERP29, ESRRA, ESYT2, ETS1, ETS2, EVL, EWSR1, F2RL1, F5, FAM110A, FAM91A1, FASLG, FBN2, FBP1, FBXO31, FBXO32, FBXW9, FCER1A, FCER1G, FCGR1A, FCGR3A, FCGR3B, FEZ1, FGFBP2, FGR, FHL1, FLOT1, FLT3LG, FLVCR2, FOXO4, FPR1, FPR2, FURIN, FUT7, GAB2, GADD45A, GAPDH, GATA1, GBE1, GDPD5, GFI1B, GGA1, GIMAP1, GIMAP5, GIMAP7, GK, GLA, GLB1, GLRX3, GLUD1, GNAI2, GNAI3, GNB2, GNLY, GOLGA8B, GOLM1, GP6, GPR68, GRAP, GRB2, GRN, GSE1, GSK3B, GSR, GSTK1, GSTM1, GSTM2, GSTO1, GSTT1, GTF2E2, GTF2F2, GTF3C1, GTPBP3, GYG1, GZMA, GZMB, GZMK, GZMM, H1-1, H1-2, H2AJ, H2BC21, HADH, HCK, HDC, HIBADH, HIC2, HIF1A, HIPK2, HIPK3, HK3, HLA-DMB, HLA-DOA, HLA-DOB, HLA-DPB1, HLA-DQA1, HLA-DQB1, HLA-DRA, HLA-DRB3, HLA-DRB4, HMMR, HNRNPA0, HNRNPDL, HNRNPM, HNRNPU, HOMER3, HOXB2, HP, HSD17B8, HSF2, HSH2D, HSP90AB1, HSPA8, HSPH1, HVCN1, ICAM2, ID3, IDI1, IFI27, IFIH1, IFITM3, IFNG, IFNGR1, IKBKE, IL10RA, IL16, IL18, IL18R1, IL18RAP, IL1B, IL1R2, IL1RAP, IL1RN, IL27RA, IL2RB, IL32, IL7R, ILF3, IMPDH1, INPP5D, INTS11, INTS9, IPO9, IQGAP1, IRAK3, IRF8, IRS2, ISOC1, ITFG2, ITGA2B, ITGAM, ITGB2, ITGB3, ITGB3BP, ITGB7, ITK, ITM2A, ITM2C, ITPKC, ITPR3, JAK1, JAK2, JMJD1C, JUN, JUNB, JUP, KCNH3, KHDRBS1, KIF11, KIFAP3, KLF12, KLHL3, KLRD1, KRT72, LAMTOR3, LAP3, LASP1, LAT, LAX1, LBH, LCK, LCN2, LDHA, LDHB, LDLR, LEF1, LEPROTL1, LGALS2, LGALS3, LILRB2, LILRB3, LIME1, LIMK2, LLGL1, LMNB1, LMO4, LPIN1, LRFN3, LRPAP1, LRRN3, LTBP3, LTF, LUC7L, LUC7L3, LY9, LYN, MACROH2A2, MAD1L1, MAF, MAFG, MAN1C1, MAP1LC3B, MAP2K6, MAP3K3, MAP3K4, MAP4K1, MAPK1, MAPK14, MAPK3, MAPK6, MARCKSL1, MARK2, MAT2A, MAVS, MBNL2, MCOLN2, ME2, MEF2A, MEF2C, MEF2D, MEFV, MELK, METTL9, MEX3C, MGAM, MGST1, MGST2, MGST3, MIB1, MICAL1, MIDN, MKNK1, MLLT6, MMP9, MOAP1, MOSPD2, MOV10, MPO, MPP1, MPP7, MS4A1, MTF1, MTMR10, MTPAP, MXD1, MXD4, MYC, MYD88, MYOM2, N4BP1, NAIP, NCALD, NCK2, NCOA5, NCOR1, NCR3, NDUFS3, NECAP2, NEDD4, NELL2, NFE2, NFE2L2, NFIC, NFIL3, NFKB1, NFKBIA, NIBAN1, NIPAL3, NISCH, NKTR, NLRC4, NLRP3, NOC4L, NOP53, NPAT, NPC2, NR2C2, NRBP1, NUCB2, NUCLEOLIN, NUDT16, NUDT5, NUP107, OAT, OCIAD2, ODC1, ODF2, OGDH, OGT, OLAH, OLFM4, ORM1, ORMDL3, OSBPL7, OSGEP, OSM, OXCT1, OXSM, P2RX1, P2RY13, PABPN1, PAFAH2, PAK1, PAM, PAQR8, PARD6A, PCNA, PDCD4, PDE7A, PDGFC, PDPK1, PDZD4, PEA15, PEBP1, PFKFB2, PFKFB3, PFKFB4, PFKL, PFKM, PFKP, PGD, PGLS, PGM1, PGM2, PGS1, PI4KA, PID1, PIK3CB, PIK3CD, PIK3R2, PIM2, PITPNM1, PKIA, PKM, PLA2G4B, PLAAT4, PLCG1, PLEKHA1, PLEKHF1, PLEKHJ1, PLP2, PLSCR1, PLSCR3, PLSCR4, PMM1, PMM2, PNMA3, POGK, POGLUT1, POLD3, POLD4, POLE, POLE2, POLR2F, POLR2J, POLR2J3, POLR2L, POLR3F, POU2F1, PPARD, PPARG, PPBP, PPP1R12A, PPP1R16B, PPP1R3D, PPP2CA, PPP2R2B, PPP3CB, PPP3CC, PRF1, PRG2, PRKCB, PRKCD, PRKCH, PRPF3, PRPS1, PRPS2, PRSS33, PRTN3, PSIP1, PSMF1, PTCRA, PTGDR, PTGDS, PTK2, PTPN12, PTPN4, PTPN6, PTPRC, PTPRCAP, PVRIG, PXN, PYCARD, PYGL, PYGO2, RAB10, RAB2A, RAB3IP, RAB5B, RAC1, RACK1, RALGDS, RAMAC, RAP1A, RAP1B, RAP1GAP, RASA1, RASGRP1, RASGRP3, RASGRP4, RBKS, RBM14, RBM4B, RBPJ, RELA, REPS2, RETN, RFTN1, RFX5, RGS1, RIGI, RIPK2, RNF144A, RNF31, RNF7, RNMT, RPL14, RPL18A, RPL22, RPL27A, RPL3, RPL36, RPP21, RPS2, RPS23, RPS3, RPS4X, RPS6KA1, RPS6KA5, RPUSD2, RPUSD4, RTN1, RUFY1, RUFY2, RUNX3, RXRA, S100A11, S100P, SALL2, SAMD3, SAMSN1, SAP30, SBK1, SCAMP3, SCFD1, SCML1, SCYL2, SDC1, SDCBP, SERPINA1, SERPINB1, SET, SFTPD, SH2B3, SH2D1A, SH2D1B, SH2D2A, SH3BP1, SH3KBP1, SH3YL1, SHB, SHC1, SHKBP1, SIGIRR, SIGLEC10, SIGLEC7, SIRPA, SIRPG, SIT1, SIVA1, SKAP1, SKAP2, SKP1, SLAIN1, SLAMF1, SLAMF6, SLC25A22, SLC25A38, SLC35A2, SLC38A1, SLC7A6, SLC7A7, SLC9A1, SLFN5, SLK, SLPI, SMAD2, SMAD3, SMAD4, SMAD7, SMAP2, SMARCA4, SMARCAD1, SMARCC1, SMARCD3, SMYD2, SNURF, SOAT1, SOCS1, SOCS3, SORT1, SP1, SP4, SPATA20, SPEN, SPI1, SPNS3, SPOCK2, SPRY1, SRC, SRGN, SRPK1, SRSF1, SRSF2, SRSF5, SRSF7, SSBP3, ST3GAL6, ST6GALNAC6, STAM, STAT1, STAT2, STAT3, STAT4, STAT5A, STAT5B, STAT6, STAU1, STEAP4, STRN4, SULF2, SUN2, SYK, TAF6, TAGAP, TARBP1, TARP, TARS2, TBC1D4, TBK1, TC2N, TCEA2, TCEA3, TCF3, TCF7, TCF7L2, TCTN1, TFDP1, TFF3, TFPI, TGFBI, TGFBR3, TGIF2, THAP11, THBS1, TICAM1, TICAM2, TIMM22, TIMP1, TIRAP, TK2, TKT, TKTL1, TLE1, TLN1, TLR2, TLR4, TLR5, TLR6, TLR7, TLR8, TMEM109, TMEM156, TNFAIP6, TNFRSF1B, TNIP1, TOLLIP, TOP2B, TP53, TRAF5, TRAF6, TRAPPC6A, TRAT1, TRIB2, TRIM28, TRIP6, TRPM2, TSEN54, TSHZ2, TSHZ3, TSPAN13, TSPAN5, TSR1, TTC27, TTC3, TTYH2, TUBB2A, TXK, TXLNA, TXN, TYK2, UBALD2, UBAP2L, UBASH3A, UBB, UBE2D2, UBE2E2, UBE2J1, UBE2Q2, UBL5, UBTF, UCKL1, UCP2, UGP2, UNC119, UNC13D, UPP1, UPRT, URGCP, USE1, USP16, USP9X, VAMP2, VARS2, VASP, VCP, VEGFA, VIM, WDR5, WDR54, WDR81, XK, XRN1, YBX1, YPEL1, YWHAG, YWHAQ, ZBTB16, ZBTB17, ZBTB20, ZBTB5, ZDHHC14, ZHX1, ZMYND11, ZNF248, ZNF256, ZNF266, ZNF3, ZNF337, ZNF362, ZNF428, ZNF485, ZNF529, ZNF548, ZNF559, ZNF581, ZNF683, ZNF789, ZNF831, ZNF91
Column: mmc1.xlsx-Data_file_S7-Unnamed_1

Genes (13): ALAS1, DNMT1, EPSTI1, GYG1, HK3, IFI27, IFI44, ISG15, MMP9, MX1, POLR2A, PRF1, SDHA
Column: mmc2.docx-2-Gene

Genes (10): DNMT1, EPSTI1, GYG1, HK3, IFI27, IFI44, ISG15, MMP9, MX1, PRF1
Column: mmc2.docx-3-Gene_Symbol

Paper: PMC8099739
